Paper: PMC8307279
Source: Rummagene, which extracts columns of genes from supplementary tables. Genes are given as human symbols even where the study used another organism, and not in the table's order.

Column: cancers-13-03471.nxml--Tissue_Target
Caption: STEAP1, TROP2, CD46 and B7-H3 as optimal antigens that may be targeted by ADCs (**Table 2**)  The clinical trial data of ADCs in PCa. ARSI = Androgen Receptor Signaling Inhibitor; mCRPC = metastatic Castration-Resistant Prostate CancerPSMASTEAP1TROP2CD46B7-H3
Genes (5): CD276, CD46, FOLH1, STEAP1, TACSTD2
